Source: Rummagene, which extracts columns of genes from supplementary tables. Genes are given as human symbols even where the study used another organism, and not in the table's order.

Genes (8): CREB1 FXR1 GRIA1 GRIA2 GRIA3 GRIA4 PIN1 WWP2
Column: Table_1.xlsx-Target_Protein_Regression-Unnamed_0

Genes (10): ADARB1 ADARB2 CREB1 FXR1 GRIA1 GRIA2 GRIA3 GRIA4 PIN1 WWP2
Column: Data_Sheet_1.pdf-0-Target_Protein

Paper: PMC10828003
